Paper: PMC11439642
Source: Rummagene, which extracts columns of genes from supplementary tables. Genes are given as human symbols even where the study used another organism, and not in the table's order.

Column: fimmu-15-1460915.nxml-Table_1-Immune_checkpoints
Genes (24): CD27, CD274, CD28, CD40, CD40LG, CD47, CD70, CD80, CSF1, CTLA4, HAVCR2, HLA-DQA1, ICOS, ICOSLG, LAG3, LGALS9, PDCD1, PVR, SIRPA, TIGIT, TNFRSF18, TNFRSF4, TNFSF18, TNFSF4

Column: DataSheet1.docx-1-Gene_markers
Genes (56): BCL6, CCL2, CCR7, CCR8, CD163, CD19, CD1C, CD2, CD3D, CD3E, CD68, CD79A, CD86, CD8A, CD8B, CEACAM8, CSF1R, CTLA4, FOXP3, GATA3, GZMB, HAVCR2, HLA-DPA1, HLA-DPB1, HLA-DQB1, HLA-DRA, IFNG, IL10, IL13, IL17A, IL21, IRF5, ITGAM, ITGAX, KIR2DL1, KIR2DL3, KIR2DL4, KIR2DS4, KIR3DL1, KIR3DL2, KIR3DL3, LAG3, MS4A4A, NOS2, NRP1, PDCD1, PTGS2, STAT1, STAT3, STAT5A, STAT5B, STAT6, TBX21, TGFB1, TNF, VSIG4
